Paper: PMC8477913
Gene lists read by software from the paper's tables and supplementary files (Rummagene). Names were converted to human gene symbols, whatever the organism studied; row order is not kept.

Column: BIOM-78-766.nxml--Gene1
Caption: We implemented ZENCO analyses for **3**  Top table of dynamic correlations differences. Δτ1 is the difference between τ1 estimates in phase 3 (P3) and phase 1 (P1)FGFR1BAXPIK3R1MAP2K2CCND1ARAFMAP2K1MAPK1PDGFCPOLKNRASRB1RAF1MDM2TP53KRASCDK6BAK1
Genes (15): PDGFC IGF1R BAK1 RB1 KRAS NRAS PTEN MDM2 BAD AKT3 ARAF AKT1 AKT2 BAX PIK3R1

Column: BIOM-78-766.nxml--Gene2
Genes (18): CDK6 MAP2K1 CCND1 MAP2K2 ARAF KRAS MAPK1 NRAS RB1 PDGFC TP53 BAX PIK3R1 POLK FGFR1 RAF1 BAK1 MDM2
